Gene lists read by software from the paper's tables and supplementary files (Rummagene). Names were converted to human gene symbols, whatever the organism studied; row order is not kept.

Genes (694): FAM53A MID1IP1 HOXC5 ID4 VRK2 TUT7 NRF1 RBM5 NOL4 FIGN SP6 KIDINS220 FOXP2 CACNA1C SOX9 MYH7 VCAN AKTIP CDYL DOK6 EBF1 PANX2 TBCA OLA1 ZMIZ1 MAP2K5 EGR3 TBX2 SPRED1 VRK1 NRP2 SIAH3 SMTN ANKFY1 RUNX1T1 SLC30A1 WNT5A ITGA1 FOXG1 ATAD2B ATAD1 JAKMIP1 DMBX1 FBXO33 SCUBE3 DLG3 NEUROD2 AP3B1 HOXD11 UCHL3 ARID1B HIC1 LPXN RIMS2 CUL3 CREBRF GBX2 GSE1 NPAS3 ATOH8 NAA11 BBX MAPRE3 NKX6-1 PNKD SLTM ZEB2 ABRAXAS2 SRF NOL4L ADAMTS6 GNB2 CLCN6 KDM2A CD34 GNA13 SLC6A5 NR2F1 NRXN1 CASZ1 POU4F2 PAX6 BRD2 STARD10 ARGLU1 FAM78B GATA3 KIF26B UFC1 PRDM6 PTCHD1 EXT1 CSMD3 MYSM1 PLPP4 TMEM33 PCDH8 SPOCK2 PRKD1 ADRB1 MAP4K4 FYRD1 MEF2D SSR1 PRC1 FRK MECOM TRERF1 ADGRB2 LMX1A GPR3 XPO7 GRIA3 NTRK3 NHLRC1 NFIB RPGRIP1 HES7 MAFF SMURF1 ADSL KCNA3 WNT1 VSX2 OTUD7A PPM1L LASP1 MKLN1 SPTB ADGRB3 RAI1 LRBA DSCAM ZC3H12A NUMA1 CADM3 DCX ANK1 NKX2-2 BDNF ZEB1 BUD13 ARRDC4 NKX3-2 PPP4C CYP26A1 TFAP2A SNX10 TCF4 LIN28A PCOLCE PSD2 POLA1 ARFGEF2 KANK4 PCSK2 TSHZ3 CRACR2A HECTD1 NEUROG2 GPATCH2 LRMDA SLC35H1 HS6ST3 ZC3H3 SESN3 GLI3 ELAVL4 ZNF865 MVB12B CHD4 POLG KCNJ6 NCKAP1 TRIB2 BHLHE41 ROBO2 ZSWIM6 FGF8 ZIC3 IER5L AFG1L MPPED2 FOXP4 PAM UNCX WNT11 SLC22A12 NR2F2 BICRA PPRC1 HOXA10 CNOT6L KPNA3 CDKN2C ZMYND8 FOXP1 ESRRB GPHN SELENOF SORL1 TMEM198 ZFHX3 SP9 HES5 PLCB1 MXI1 NTNG1 CBLN1 OSBP ATP6AP2 SEMA3A RASGRP2 MYCL BRSK1 ZBTB40 GATA2 MAP3K7 MTA3 ZC3H6 HOXA7 ARHGEF10L KLF12 USP35 CBX6 BTRC PTCH1 RAP2A PARD3B SATB1 SMAD6 TANC2 HAND2 XYLT2 NONO LRRC8A XPR1 MSI2 SLC35B3 HOXC8 DYNC1LI2 CUX1 SLC6A9 SON PPP2R2B KCNMA1 HOXA11 CYP7B1 FGF14 SPRED2 PDK4 BCL11A DACH1 MEIS1 WDR35 SKIDA1 LTBP3 ZDHHC17 PPP4R3A HAO2 TTBK1 ZDHHC14 IGF2BP2 TRIM3 CRK LHX5 SEMA5B JARID2 HSD17B12 OLFM1 ADGRB1 NTM FEZF2 HIF1AN NCAM1 ALDH1A2 PER1 DLX1 AP5M1 FGFR2 ACTN1 SPIN4 AFF2 WAPL METTL3 CPEB4 PBX3 BRAF SHANK2 CCDC184 KCNG1 SPRTN DDX17 PRR5 KLHDC2 MAP3K20 ATP6V1C1 TBR1 AMMECR1 BMP2 PCDH19 CIB2 ELK3 ISX TMEM63B CAMK2D IGF2BP1 VWC2L PTPRC PTBP2 GMDS POLR3B ZNF703 ADAMTS2 HDHD5 MAGEB5 ELAVL2 UNC5D CHST11 MEX3B CAPRIN2 ZNF451 PRMT9 MAPKAP1 DHCR24 IKZF2 PAX2 KLHL14 GPAT4 CADM1 ISL1 GRK5 NCK1 NDP CCN2 FOXD2 MTOR FBXW11 TEAD1 GDF6 ISLR HOXC12 HCN1 ODF2 DYNC1I1 DCUN1D3 GLI2 ZBTB44 CXXC5 UTRN KCTD15 BRPF1 ADCYAP1 SNX24 NAA15 KCNU1 FZD9 VTI1A ZIC5 DMRTA2 MED13 NOP58 SMARCA2 BCAS3 DMTF1 MAP2K6 KCTD12 CRH CDK15 DENND1A NPTN WDR59 KDM6B APPBP2 CACNA1E CAMKMT MAP3K3 HTATIP2 SERBP1 LMX1B TSPAN1 PTPRA DNAJC24 DPYD ZBTB10 FOXB1 NFATC2 KLF7 TNRC6A B3GALT6 ID3 DMD SNX22 VAX1 ACSL1 SOX6 TMTC2 FBXL16 OGT LHX2 UBE2D3 INSR GREM1 LHX6 ACIN1 KDM5B DHRS11 HOXC6 RHBG CIBAR1 CITED2 FGF5 SPATA17 ACHE YAP1 ARL6IP5 PEX2 HBZ CYLD HMX3 DUSP6 HOXC10 FOXO6 NEUROD1 VPS13B TENM2 FGF12 SLC8A1 MEGF11 UBE2Z SYN1 RBM26 USP49 ZMYM4 KDELR3 SIX1 FOSL2 PDE3A GPC5 EXOSC9 ZSWIM8 NOP56 RPS6KC1 DNAH11 PAX3 CITED1 UBAP2L MSL2 IGF2BP3 GTPBP2 OSBPL3 SOX21 NFYA GRAMD1B COMMD3 SKAP1 CAMK2G TOP1 PAX7 GRB14 CDH7 FAM227B ATL2 RAP1GAP EPCAM JPH4 PCF11 PABPC1 LINGO1 EFNB3 FST CACNA1D CASK E2F3 TBX18 TET3 MEF2C CCND2 LRP8 PPP1R3F DCAKD CALCOCO2 IRX5 MOSMO NEDD4L NR4A2 FUBP3 TRIM8 FLOT2 EPC1 TRPM7 SP5 ADGRL3 MAML3 LRPPRC RORA CSF3R ENO1 PPFIA2 PKHD1 ILF3 LAMC1 AMBRA1 HES1 EVX1 CDH13 SPTBN1 CCDC6 DNM2 RANBP17 NFIA VPS11 HECTD4 SLF2 ADGRG2 CDH8 KDM6A ZXDC MBD6 KCNIP4 SYNCRIP MSANTD2 CHIC2 ADD1 TNRC18 SMUG1 VPS52 ZBTB1 KLF9 DGKH ARIH2 BNC2 AKT3 OSBPL10 ACVR1 TNPO1 WDR20 PKDCC FGF9 HOXC11 CXXC4 HDAC9 METAP1D HOXB7 ACBD6 MSANTD1 HPCAL4 KLHL1 LHFPL4 GLIS3 KICS2 SATB2 KMT2C FBXO30 LMO1 DNAJC19 PCDH9 DMPK DLGAP4 ZBTB20 SHISAL2B OTX1 KY DOC2A CADPS2 PIK3C3 FZD4 MEIS2 BEND3 FANCL CELF3 SCAF8 ETF1 ZNF521 NHS HOXD8 ACVR2A SLC39A11 PTPRG CDIN1 LBX1 NF1 PHACTR2 CALCOCO1 TENM3 ZC3H14 BARHL2 NME6 KAT6B GRM1 ARID1A CDC27 UMPS IGDCC4 ZNF609 TFAP4 ZNF536 RBM14 DLX2 PCBP1 COMTD1 RNF220 DNM3 ABTB3 NXPH3 NOL11 RASAL2 PIK3C2B ATXN1 PHC2 KPNA1 PYGM MED12L MIDN DGAT1 ATP13A1 TENT5A RMND5A TMEM164 TLE3 PRICKLE2 ETAA1 BCL6 POU2F1 NR3C2 ESRRG MELK DNAH1 PPM1H SALL1 GFI1 KIZ HOXB8 SERPINC1 FEZF1 ZNF783 AQP4 OR51E1 NSF HOXC4 YPEL3 ARK2C HTRA2 LRRTM1 NFYC ACTN4 SYNGAP1 NUFIP2 OTP SOCS3 OSR2 MIDEAS PRDM13 AUTS2 HOXB5 BIN1 NSD2 POU4F1 ENOX1 TJP1 ZBTB7B NXT2 PITX2 FGR HOXA13 USP6NL LRP4 SLC12A5 ERG TRPS1 ERI3 SPRY2 PLAG1 SIX4 CHD7 MMS22L MLLT3 DOCK9 LMAN1 PAH PEX14 PAX5 PKN2 POU6F2 COL12A1 SLC25A12 TMEM202 FOXD3 HERC1 DCC GEM MLLT6 PAX1 SMC4
Column: 11357_2021_439_MOESM2_ESM.xlsx-SupplementPigClockCoef_Combined-SYMBOL
Caption: Supplementary file 2 (XLSX 376 KB)

Paper: PMC8599541
